Paper: PMC9321818
Gene lists read by software from the paper's tables and supplementary files (Rummagene). Names were converted to human gene symbols, whatever the organism studied; row order is not kept.

Column: ijms-23-07594.nxml--Downstream_Regulation
Caption: of 9 miRNAs associated with DDP resistance and 23 miRNAs associated with DDP sensitivity (**Table 3**)  miRNAs regulating DDP-therapy response, confirmed in three different types of experiments (data based on DDP-resistance studies and extracted from Tables S1 and S2)PTENRKIPCHOPp-21FBXO11AKT1LIN28AKT2LRP8NotchmTORABCC1, ROCK2ABCC1JNK2, CEACAM6, CCNJBCL2, TGFβR1, Notch2LRRC1sCLUEIF4G2NFkBMCL-1TWF1GJA1
Genes (13): ABCC1 PTEN LIN28A TWF1 DDIT3 PEBP1 AKT2 AKT1 GJA1 LRRC1 EIF4G2 LRP8 FBXO11
